Paper: PMC9254462 (part 2 of 3)
Source: Rummagene, which extracts columns of genes from supplementary tables. Genes are given as human symbols even where the study used another organism, and not in the table's order.

Column: ijbsv18p3621s2.xlsx-769P_DEGs_FC_0_p_0_05-gene_id
Caption: Supplementary data - RNA-seq DEGs and GO analysis  Click here for additional data file
Genes (2204): AASDHPPT, ABCA3, ABCB9, ABCC5, ABHD17C, ABHD18, ABHD2, ABHD3, ABR, ABTB3, ACADM, ACBD5, ACE2, ACLY, ACO1, ACO2, ACOX3, ACSM5, ACTMAP, ACTR10, ACVR1B, ACVR2B, ACY3, ADAM12, ADAM15, ADAM22, ADAMTS1, ADAMTS6, ADAR, ADCK2, ADCY3, ADCY6, ADCY9, ADD3, ADGRG1, ADGRG5, ADPRHL1, ADRA2C, ADSS2, AFAP1, AFDN, AFF1, AFG3L2, AFMID, AGBL2, AGBL5, AGFG1, AGO2, AGO3, AGPAT5, AHR, AHSA1, AJUBA, AKAP5, AKIRIN1, AKT1, AKT1S1, ALCAM, ALDH2, ALDH3B1, ALG5, ALG9, ALKBH7, ALPK2, AMBP, AMER1, AMIGO2, AMN, AMOT, AMZ2, ANAPC11, ANAPC13, ANAPC16, ANAPC2, ANKRD11, ANKRD13B, ANKRD27, ANKRD46, ANKRD50, ANKRD52, ANKS4B, ANO8, ANO9, ANP32E, ANPEP, ANXA1, ANXA6, ANXA7, AOX1, AP1AR, AP1M2, AP1S3, AP2B1, AP3M1, APBA2, APBB1, APBB1IP, APBB3, APEH, APH1B, API5, APLP1, APOL1, APOL2, APPBP2, APPL2, ARAP2, ARC, ARFIP1, ARHGAP18, ARHGAP21, ARHGAP27, ARHGAP31, ARHGEF10L, ARHGEF16, ARHGEF17, ARHGEF28, ARHGEF9, ARID3A, ARID3B, ARID5B, ARK2N, ARL4C, ARL5B, ARL8A, ARMC8, ARMC9, ARPC1A, ARPC5, ARVCF, ASB13, ASCC2, ASF1B, ASH1L, ASPH, ATF1, ATF6, ATG4D, ATL2, ATP10A, ATP11C, ATP13A3, ATP1A1, ATP1B1, ATP1B3, ATP2A2, ATP2B1, ATP2B4, ATP5PB, ATP6V0A4, ATP6V0B, ATP6V0D1, ATP8A1, ATP8A2, ATPSCKMT, ATRNL1, ATXN7L3B, AUP1, AVL9, AZIN1, B4GALNT1, B4GALNT4, B4GALT4, B4GALT5, BACE1, BAG5, BAHD1, BAK1, BAMBI, BARD1, BAX, BBS10, BCAR1, BCAS2, BCHE, BCL2L1, BCL2L11, BCL2L12, BCL2L13, BCL7B, BDNF, BECN1, BFSP1, BICD2, BICRA, BIN1, BIN3, BIRC3, BIRC5, BKGD, BLTP2, BMP2K, BMPR1A, BMS1, BNIP2, BNIP3, BORCS7, BPNT2, BRCC3, BRD10, BRD2, BRD3, BRD3OS, BRD7, BRI3BP, BRINP1, BRINP2, BRMS1L, BRPF1, BST2, BTBD3, BTBD7, BTC, BTD, BTN3A2, BTN3A3, C19orf12, C1QTNF6, C1orf21, C21orf91, C2CD2, C2CD5, C2orf76, C6orf62, C8orf82, C9orf78, CA13, CA2, CABIN1, CABLES2, CACFD1, CACUL1, CADM1, CALD1, CALR, CAMK2G, CAMKK1, CAMLG, CAMSAP3, CANT1, CAP2, CAPZA1, CAPZA2, CARD10, CARD11, CARD19, CARMIL1, CASC3, CASP3, CASP7, CATSPER1, CAV1, CAVIN2, CBFB, CBS, CBX3, CBX5, CBX6, CBY1, CCDC102A, CCDC12, CCDC127, CCDC149, CCDC32, CCDC43, CCDC68, CCDC74A, CCDC80, CCDC88A, CCDC9, CCDC92, CCL5, CCN2, CCND1, CCNJ, CCNY, CCSAP, CCT5, CD163L1, CD164, CD46, CD58, CD59, CD70, CD82, CD83, CD99L2, CDC42, CDC42EP2, CDC42SE2, CDC50A, CDC73, CDCA8, CDH16, CDHR2, CDIPT, CDK12, CDK14, CDK16, CDK6, CDK9, CDKN1B, CDKN1C, CDKN2C, CDR2L, CDS2, CEACAM19, CEBPZOS, CELSR1, CENPA, CENPF, CENPL, CENPM, CENPQ, CEP120, CEP126, CEP164, CEP170, CEP20, CEP89, CEP97, CERCAM, CFAP184, CFAP221, CFAP263, CFAP36, CFAP97, CGB5, CGB7, CGB8, CGN, CGNL1, CHCHD6, CHCHD7, CHD3, CHD8, CHMP1A, CHMP5, CHST14, CHST15, CHST2, CHST3, CHST7, CHSY1, CIAO2B, CIDEC, CILK1, CIMAP3, CIRSR, CISD1, CISH, CITED2, CKAP4, CKAP5, CKS2, CLBA1, CLCN2, CLCN5, CLDN4, CLHC1, CLINT1, CLIP1, CLIP2, CLN8, CLOCK, CLSPN, CLTB, CMPK2, CMTM4, CMTM7, CMTR1, CMTR2, CNIH3, CNNM3, CNNM4, CNOT11, CNTNAP3B, COA7, COG2, COG4, COL12A1, COL4A5, COL5A2, COL6A2, COL6A3, COMMD2, COMMD3, COMMD9, COPE, COPS9, COQ4, COQ8A, COX18, COX19, CPD, CPEB4, CPLX1, CPNE1, CPNE2, CPS1, CPSF3, CREB1, CREB3, CREB3L2, CREB5, CREBL2, CRELD2, CRIM1, CRMP1, CRY2, CRYAB, CSF1, CSK, CSNK2A2, CSRNP1, CSTPP1, CTC1, CTDSPL, CTIF, CTNNAL1, CTNNB1, CTNNBIP1, CTNND1, CTR9, CTSA, CTSV, CTTN, CTXN1, CUL4B, CUX1, CWC27, CX3CL1, CXADR, CXXC5, CYB5A, CYB5R5, CYP1B1, CYP27B1, CYP4F11, CYREN, CYRIA, CYRIB, CYTH1, CZIB, DAGLA, DBN1, DCAF12, DCAF5, DCAF6, DCBLD2, DCDC2, DCP1A, DCPH1, DCTD, DCTN1, DCTPP1, DCUN1D1, DDAH1, DDB2, DDC, DDHD2, DDI2, DDOST, DDX10, DDX24, DDX60, DDX60L, DEK, DENND3, DENND4A, DENND5A, DENR, DEPDC5, DESI1, DGKD, DGKH, DHPS, DHRS13, DHX15, DHX37, DHX58, DICER1, DIP2C, DIPK2A, DIS3L2, DIXDC1, DKK3, DLG4, DLG5, DMXL1, DNA2, DNAJA1, DNAJC27, DNAJC6, DNAJC9, DNAL1, DNM3, DOCK2, DOCK4, DOLK, DPCD, DPH3, DPP4, DPY19L1, DPY30, DPYD, DRC4, DRC9, DROSHA, DSCC1, DSE, DTNA, DTX3L, DUS1L, DUSP14, DUSP2, DUSP23, DUSP3, DUSP4, DUSP5, DUSP6, DUSP8, DYM, DYNC2LI1, DYNLT3, DYRK2, DZIP1L, DZIP3, E2F3, E2F5, ECE1, ECE2, ECHDC1, ECI1, ECM1, EDA2R, EDAR, EDC3, EEF1A2, EEIG1, EFCAB14, EFHC1, EFNA5, EFR3B, EGFR, EHD2, EIF2AK2, EIF2AK3, EIF3B, EIF3F, EIF4EBP2, EIF4G2, EIF5, EIF5A2, ELAPOR1, ELF2, ELF4, ELFN2, ELK3, ELMOD2, ELOA, ELOVL6, ELP3, EMC2, EMC6, EMSY, EMX1, ENC1, ENDOV, ENOSF1, ENPP4, ENSA, ENTREP3, EOGT, EPB41L1, EPB41L2, EPB41L4B, EPDR1, EPHA2, EPHB1, EPHB2, EPN1, EPS8L3, EPSTI1, ERBB2, ERFE, ERLIN1, ERO1A, ERRFI1, ETAA1, ETFRF1, ETNK1, EVA1A, EVA1B, EVC, EVI5, EXOC4, EXOC5, EXOC7, EXT1, EXTL3, F2RL1, FA2H, FAABTP, FADS2, FAH, FAIM, FAM110B, FAM111B, FAM168B, FAM171A1, FAM174C, FAM20B, FAM216A, FAM217B, FAM222B, FAM227A, FAM234B, FAM32A, FAM3A, FAM3C, FAM81A, FAM89A, FANK1, FARP1, FBF1, FBXL14, FBXL19, FBXO22, FBXO28, FBXO32, FBXO36, FBXO45, FBXW8, FBXW9, FCHO2, FDXR, FECH, FEM1C, FGB, FGD1, FGD4, FGD6, FGF2, FGFR3, FHIP1A, FHIP2B, FHL3, FITM2, FJX1, FKBP14, FKRP, FLCN, FLG, FMN1, FMO1, FNBP1, FNBP1L, FOSB, FOXA1, FOXC1, FOXC2, FOXJ2, FOXK2, FOXN2, FOXO1, FOXP4, FRMD5, FRMD6, FRMD8, FSCN1, FSTL1, FTO, FUCA2, FUNDC2, FUS, FXYD2, FXYD5, FZD1, FZD2, FZD5, FZD8, G3BP2, GABRB1, GALE, GALM, GALNT10, GALNT12, GALNT9, GAN, GANAB, GAS2L3, GAS6, GATA6, GATAD2A, GBA1, GBF1, GBP1, GCH1, GCKR, GCNT2, GDA, GDI1, GFER, GFM2, GFOD2, GFPT1, GFUS, GGA2, GGT1, GID8, GIGYF2, GINS2, GLCE, GLE1, GLI2, GLI3, GLRX5, GLUD1, GLUL, GLYCTK, GNA11, GNA13, GNAI1, GNAI2, GNG11, GNPDA1, GNPNAT1, GOLGA2, GOLGA3, GOLIM4, GOT1, GPAA1, GPAT3, GPATCH3, GPCPD1, GPN3, GPR137B, GPR137C, GPR180, GPR63, GPR87, GPRC5A, GPRC5B, GPRC5C, GPS2, GPT2, GPX8, GRAMD2B, GRIN2B, GRIPAP1, GRPEL2, GSDME, GSKIP, GSR, GSTM4, GSTZ1, GTF2E1, GTF2F2, GTF2H1, GTF2H3, GTF3A, GTF3C1, GTF3C5, GTPBP4, GTPBP6, GUCY1A1, GUCY1B1, GXYLT1, GYS1, H2AZ2, H2BC5, HABP4, HACE1, HARS1, HAS3, HAUS6, HAVCR1, HBEGF, HCFC2, HDAC1, HDAC4, HDAC7, HDAC9, HDGFL2, HDIP1, HEBP1, HECTD2, HECTD3, HEG1, HELZ2, HERC5, HERC6, HES6, HEY1, HHLA2, HIC1, HIC2, HIVEP2, HK2, HLA-B, HLA-C, HLA-DMB, HLX, HMG20A, HMG20B, HMGA2, HMGB1, HMGN3, HNF1A, HNRNPA0, HNRNPA1L2, HNRNPM, HOGA1, HOOK1, HOXA10, HPGD, HPS4, HRNR, HS3ST3A1, HS6ST1, HSD17B7, HSDL2, HSP90B1, HTATIP2, HTR1D, HTRA2, HTT, HYDIN, IBTK, ICMT, IDH1, IDI1, IDUA, IER2, IER3IP1, IER5, IFI16, IFI35, IFI44, IFI44L, IFI6, IFIH1, IFIT1, IFIT2, IFIT3, IFIT5, IFITM3, IFT140, IFT22, IFT27, IFT43, IFT52, IFT54, IFT57, IGF1R, IGF2BP3, IGF2R, IGFBP6, IGSF3, IGSF8, IKBIP, IKZF4, IL17RC, IL20RB, IL31RA, IL32, IL4R, IL6R, IL6ST, INO80D, INSIG2, INSR, IPMK, IPO13, IQCE, IQGAP2, IQSEC1, IRF2BP2, IRF7, IRGQ, ISCU, ISG15, ISG20, ISG20L2, ISOC1, ITGA2, ITGAV, ITGB4, ITPK1, ITPKA, IVD, IWS1, JADE1, JAK1, JARID2, JOSD1, JOSD2, JPH1, JUND, KANK1, KANTR, KARS1, KATNB1, KCNF1, KCNK1, KCNV1, KCTD11, KCTD17, KCTD3, KCTD9, KDELR1, KDM1B, KDM2A, KDM2B, KDSR, KGD4, KIAA0040, KIAA1958, KIF13B, KIF17, KIF1C, KIF3B, KIF3C, KIF9, KIFBP, KIFC3, KLF12, KLF2, KLF7, KLHDC10, KLHDC3, KLHL15, KLHL18, KLHL2, KLHL28, KNOP1, KPNA1, KPNB1, KRABD3, KRABD5, KRT7, LAMA5, LAMB1, LAMB2, LAMC1, LAMP2, LAMTOR1, LAMTOR4, LAP3, LAPTM4A, LAPTM5, LASP1NB, LATS2, LBH, LCORL, LDOC1, LEMD3, LEPR, LEPROTL1, LGALS3BP, LHX1, LIFR, LIMK1, LIMS2, LIN7C, LIPG, LMBR1L, LMCD1, LMNB1, LOC102723996, LONP1, LOXL2, LPCAT1, LPGAT1, LPP, LPXN, LRATD2, LRCH1, LRIG1, LRPAP1, LRRC1, LRRC23, LRRC40, LRRC58, LRRC61, LRRC75B, LRRC8B, LRRCC1, LRSAM1, LSAMP, LSM1, LSM14B, LTBP1, LTBP2, LTN1, LUC7L, LURAP1L, LYPD1, LYSMD3, LYSMD4, MAB21L4, MAD1L1, MAF, MAGEF1, MAL2, MAML3, MAMLD1, MAN1A1, MAN1A2, MAP1B, MAP1S, MAP2K6, MAP3K1, MAP3K21, MAP3K3, MAP4K3, MAP4K4, MAP7D1, MAPK1, MAPK10, MAPK14, MAPK6, MAPK8, MAPK8IP3, MAPKAPK2, MAPKBP1, MAPRE2, MAPT, MARCHF4, MARCHF9, MARS2, MARVELD1, MARVELD2, MAT2A, MAVS, MBD6, MBTPS1, MBTPS2, MCL1, MCTP1, MCU, MCUR1, MDH1B, MDM4, ME1, MECP2, MED11, MED20, MED9, MEGF9, MESD, METRNL, METTL1, METTL17, METTL21A, MEX3A, MEX3D, MFAP3, MFAP3L, MFGE8, MFN1, MGLL, MGMT, MIA2, MIB1, MICAL2, MIDEAS, MIER3, MIGA1, MIMS2, MIOX, MIS12, MIS18A, MISP, MLST8, MMAA, MMACHC, MMD, MMP24, MMS19, MNX1, MOB1B, MOB3B, MOB3C, MOB4, MOCS1, MOK, MORN1, MOXD1, MPC1, MPDU1, MPP2, MPP7, MPV17L2, MPZL1, MRC2, MREG, MRFAP1, MRFAP1L1, MRI1, MRPL32, MRPL34, MRPL36, MRPL48, MRPS18C, MRPS34, MRPS35, MRS2, MRTFA, MSI2, MSMO1, MSRB3, MTA1, MTFR1, MTHFR, MTM1, MTMR1, MTMR4, MTR, MTRR, MTSS2, MTX1, MX1, MX2, MXD1, MXD3, MXI1, MYADM, MYBL1, MYEF2, MYH9, MYLK, MYO5A, MYO6, MYO9B, MYOF, MYOM3, MYPN, MYPOP, MZT1, N4BP3, NAA20, NAAA, NACC1, NACC2, NAGK, NALF1, NANOS1, NAP1L1, NAPA, NAPEPLD, NASP, NATD1, NAV3, NAXE, NBPF9, NBR1, NCALD, NCEH1, NCOA2, NCOA5, NCOA6, NCOR2, NCSTN, NDRG2, NDST1, NDUFA12, NDUFA6, NDUFA8, NDUFB5, NDUFB9, NDUFS2, NDUFS8, NDUFV2, NEB, NECAP1, NEFL, NEIL3, NEK4, NELFB, NENF, NEU1, NEXN, NFE2L1, NFE2L3, NFIL3, NFKB2, NFKBIA, NFKBIB, NFKBIE, NFYB, NFYC, NHERF1, NHLRC2, NHSL3, NID1, NIN, NINJ1, NIPA1, NLGN2, NLRC5, NMI, NMT1, NNT, NOAZFP, NOL10, NOLC1, NOMO1, NOP53, NOSIP, NOTCH2, NPC2, NPNT, NPR2, NPR3, NPRL3, NPTX1, NPTXR, NPY1R, NQO2, NR0B2, NRARP, NREP, NRG1, NRP2, NSMAF, NSMCE4A, NT5DC1, NT5E, NTN4, NTNG1, NUBP1, NUBPL, NUCB2, NUCKS1, NUDC, NUDCD3, NUDT15, NUDT16, NUDT22, NUF2, NUFIP2, NUMBL, OAF, OAS1, OAS2, OAS3, OASL, OAZ2, ODR4, OGFR, OGG1, OPA1, ORMDL3, OSBPL5, OSCP1, OSTF1, OTUB2, OTUD4, OTULIN, OVGP1, P2RY1, P3H2, P3H4, P4HA1, P4HA2, P4HB, PACC1, PACSIN2, PADI1, PADI3, PAFAH1B2, PAK2, PALM, PANK3, PANX1, PANX2, PAPLN, PAPPA2, PAQR3, PARD6B, PARP1, PARP10, PARP14, PARP9, PAX6, PAX8, PBDC1, PBK, PCBP1, PCGF6, PCK2, PCNX3, PCSK5, PCYT1A, PDCD6, PDCD7, PDE8A, PDE9A, PDIA3, PDIA5, PDLIM2, PDP2, PDPK1, PDS5A, PDSS1, PDSS2, PDZK1, PDZK1IP1, PEA15, PECR, PEPD, PER1, PERP, PET117, PEX11B, PEX12, PEX19, PEX6, PGGT1B, PGM2, PGP, PGRMC2, PHACTR4, PHAX, PHETA1, PHF11, PHF5A, PHTF1, PICALM, PIERCE1, PIGH, PIGM, PIGW, PIK3AP1, PIK3C2A, PIK3CB, PIK3R1, PIP4K2A, PIP4K2B, PIP4K2C, PIP4P1, PIP5K1A, PIR, PISD, PITHD1, PITX2, PKD1, PKD2, PKIA, PKIB, PKLR, PKN1, PKP3, PLA2G12A, PLA2G15, PLAG1, PLAGL2, PLCB4, PLCD3, PLCL2, PLEC, PLEKHA1, PLEKHA4, PLEKHB2, PLEKHF2, PLEKHG5, PLEKHH2, PLEKHM2, PLIN3, PLPP2, PLPP3, PLPP4, PLRG1, PLSCR4, PLXNA1, PLXND1, PM20D2, PMAIP1, PMPCA, PMVK, PNKD, PNMA1, PNMA2, PNPLA8, PNPO, PNPT1, PODXL, PODXL2, POFUT4, POLM, POLR2C, POLR2D, POLR3H, POMGNT1, POMT2, PPARG, PPARGC1A, PPIB, PPIG, PPIL2, PPIP5K2, PPM1B, PPM1K, PPME1, PPP1R14B, PPP1R15A, PPP1R18, PPP1R3D, PPP1R8, PPP1R9B, PPP2CB, PPP2R1B, PPP2R2A, PPP2R3A, PPP2R5D, PPP6R2, PPT1, PRDM8, PRDX3, PRDX4, PRELID2, PREX1, PRICKLE1, PRICKLE2, PRKACB, PRKCI, PRKCSH, PRKX, PRMT2IP, PRMT6, PROCR, PRODH2, PROSER1, PRPF19, PRPF31, PRPF40A, PRPSAP2, PRR16, PRR5L, PRSS23, PRSS8, PSIP1, PSKH1, PSMB8, PSMC3, PSMD13, PSME1, PSPC1, PTAR1, PTBP2, PTBP3, PTCHD4, PTER, PTGES2, PTHLH, PTMS, PTP4A1, PTP4A2, PTPN11, PTPN3, PTPN9, PTPRJ, PTPRU, PTX3, PUDP, PVR, PWWP2A, QSOX1, R3HCC1, RAB11B, RAB11FIP2, RAB18, RAB20, RAB21, RAB28, RAB36, RAB3GAP1, RAB3IP, RAB40C, RAB5A, RAB8A, RAB8B, RAB9B, RABEP2, RABL2B, RABL6, RAC1, RAD23A, RAD50, RALGAPA2, RAMAC, RAPGEF1, RAPGEF5, RAPGEFL1, RARG, RASA1, RASA3, RASEF, RASSF10, RASSF2, RASSF8, RBBP4, RBBP8, RBM12B, RBM14, RBM15, RBM15B, RBM24, RBM33, RBM43, RBM47, RBM7, RBMS1, RBMS2, RBMS3, RBMXL1, RCC1L, RCC2, RCCD1, RCE1, REC8, REEP5, RERE, RFFL, RGS14, RGS17, RGS19, RGS20, RGS22, RHBDF1, RHEB, RHOB, RHOQ, RHOT1, RHOU, RHPN1, RHPN2, RIGI, RIMKLA, RIMS2, RIPOR3, RIT1, RMDN1, RMND5A, RNASET2, RNF115, RNF13, RNF146, RNF157, RNF169, RNF182, RNF207, RNF213, RNF38, RNMT, RNPS1, RO60, ROM1, ROR1, RPL11, RPL22L1, RPL26L1, RPN1, RPS26, RPS27L, RPS6KA3, RPS6KA5, RPS6KB1, RPUSD1, RRAD, RRAGD, RRBP1, RREB1, RRN3, RRP15, RSAD2, RTCB, RTF1, RTKN, RTL8A, RTL8C, RUFY3, RUNX2, RUSC2, RXRB, RYR2, RYR3, S100A10, S100PBP, SACM1L, SAE1, SALL1, SAMD15, SAMD5, SAMD9, SAMD9L, SAMHD1, SAMTOR, SAPCD2, SART1, SATB1, SBDS, SCAND1, SCARA3, SCART1, SCFD2, SCML1, SCOC, SDC1, SDC2, SDC4, SDCBP, SDCCAG8, SDF4, SDHB, SEC13, SEC23A, SECISBP2, SEL1L3, SELENOT, SEMA4D, SEMA5A, SEMA6C, SEPHS1, SEPHS2, SERPINB6, SERPINB7, SERPINE1, SERPINE2, SERPINH1, SERTAD2, SESTD1, SETD3, SETD7, SF3A3, SF3B2, SF3B6, SFT2D2, SGCE, SGK1, SGMS2, SGPP1, SH2B1, SH2B2, SH2B3, SH3BGRL2, SH3BGRL3, SH3BP2, SH3TC1, SHANK2, SHC1, SHFL, SHISA5, SHLD2, SHMT1, SHQ1, SIKE1, SIL1, SINHCAF, SIPA1L1, SIRT1, SIRT5, SIRT6, SKA2, SKI, SKIC3, SKP1, SLAIN1, SLC10A7, SLC12A4, SLC12A7, SLC12A8, SLC16A13, SLC16A5, SLC17A4, SLC19A2, SLC1A1, SLC22A3, SLC22A5, SLC24A1, SLC25A10, SLC25A11, SLC25A22, SLC25A3, SLC25A30, SLC25A39, SLC25A4, SLC25A45, SLC26A1, SLC26A11, SLC26A7, SLC2A6, SLC30A7, SLC33A1, SLC35A2, SLC35A4, SLC35D2, SLC35F6, SLC35G1, SLC36A1, SLC38A6, SLC39A10, SLC39A7, SLC3A2, SLC43A2, SLC45A4, SLC4A1AP, SLC5A10, SLC5A11, SLC66A2, SLC6A12, SLC6A13, SLC6A17, SLFN13, SLIT3, SLK, SMAD3, SMAD5, SMAD9, SMARCC1, SMARCE1, SMIM29, SMTN, SMTNL2, SMU1, SMYD2, SMYD5, SND1, SNN, SNRK, SNRPG, SNX19, SNX25, SNX29, SNX30, SNX9, SOAT1, SORBS1, SOX12, SOX6, SOX9, SP100, SP110, SP140, SP140L, SPACA9, SPAG9, SPATA13, SPATA20, SPDL1, SPECC1, SPEF1, SPHK1, SPINDOC, SPIRE1, SPNS2, SPOCK1, SPOP, SPPL2A, SPTAN1, SPTBN2, SQSTM1, SREK1IP1, SRP19, SRP54, SRXN1, SS18L2, SSH1, SSR2, SSU72, ST13, ST3GAL1, ST6GAL1, ST6GALNAC4, ST7L, STAMBP, STAP2, STARD13, STARD3NL, STARD4, STAT1, STEAP1, STIM2, STK17B, STK25, STK3, STK33, STK36, STK4, STK40, STS, STX12, STX2, STX3, STXBP4, STYXL1, SUGP1, SULF2, SUMF1, SUMO2, SUPT16H, SUPT3H, SURF4, SVIL, SYDE1, SYNGR2, SYNPO, SYT15, SYT15B, SYTL2, TAB3, TACC1, TACC3, TADA2B, TAF13, TAF15, TAF3, TAF6L, TAF9, TAP1, TARBP1, TARS2, TASOR, TBC1D10B, TBC1D14, TBC1D15, TBC1D20, TBC1D8, TBC1D9, TBC1D9B, TBCEL, TBL1XR1, TBL2, TCEAL3, TCF7L1, TCOF1, TCTN1, TCTN2, TDRD3, TDRD7, TDRP, TEAD3, TEAD4, TECPR2, TERF2IP, TESK1, TET1, TEX2, TFRC, TGFA, TGFB1, TGFBR2, TGIF1, TGOLN2, THAP10, THBS1, THOC7, THSD1, THSD7A, TIFA, TIMD4, TIMM17A, TIMM17B, TIMP2, TIPARP, TK2, TLE4, TLE5, TLK2, TLN1, TLNRD1, TM4SF1, TM4SF18, TM4SF19, TM7SF3, TMC7, TMCC1, TMCC3, TMED2, TMED4, TMED5, TMED9, TMEM120A, TMEM120B, TMEM131, TMEM139, TMEM150C, TMEM163, TMEM164, TMEM165, TMEM167A, TMEM168, TMEM17, TMEM170A, TMEM18, TMEM181, TMEM184B, TMEM185B, TMEM219, TMEM242, TMEM243, TMEM245, TMEM38B, TMEM41A, TMEM64, TMEM67, TMEM70, TMEM87A, TMF1, TMPO, TMTC4, TMX1, TMX2, TMX3, TNFAIP1, TNFRSF11A, TNFRSF1A, TNFRSF9, TNFSF9, TNIK, TNPO1, TNRC18, TNRC6A, TNRC6B, TNS2, TOMM22, TOMM34, TOMM70, TOP1MT, TOR3A, TOR4A, TOX3, TP53INP2, TPCN1, TPK1, TPM1, TPM4, TPMT, TPRG1L, TPRN, TRADD, TRAF3, TRAF3IP2, TRAF7, TRAM2, TRANK1, TRAPPC12, TRAPPC14, TRDMT1, TREH, TRERF1, TRIB1, TRIB3, TRIM14, TRIM21, TRIM22, TRIM26, TRIM38, TRIM47, TRIM5, TRIM55, TRIM56, TRIM59, TRIM66, TRIOBP, TRIP6, TRMT9B, TRNP1, TRPC4, TRPC4AP, TRPV4, TRUB1, TSPAN17, TSPYL4, TTC17, TTC27, TTC33, TTC38, TTLL11, TTYH3, TUBA4A, TUBB2A, TUBB4B, TUBE1, TUFT1, TVP23B, TXLNA, TXN2, TXNDC12, TXNDC5, TXNRD1, TXNRD3, TYRO3, UAP1L1, UBA7, UBALD1, UBALD2, UBE2I, UBE2L6, UBE2Q2, UBE2W, UBE3A, UBFD1, UBN1, UBN2, UBP1, UEVLD, UGCG, UGDH, UGP2, UGT1A6, UGT2A3, UGT8, UHMK1, UIMC1, ULK1, ULK3, UMAD1, UNC45A, UNC93A, UPK1B, UQCC1, URGCP, USB1, USP10, USP13, USP18, USP31, USP40, USP42, USP45, USP5, VAMP1, VANGL1, VASH2, VASN, VASP, VAT1, VAV3, VCPIP1, VDAC1, VDR, VEGFB, VEPH1, VGF, VGLL4, VIL1, VLDLR, VMA22, VNN2, VOPP1, VPS13A, VPS25, VPS39, VPS53, VRK3, VSIG10, VSTM4, WASF1, WASL, WBP11, WBP1L, WBP4, WDFY1, WDR1, WDR37, WDR41, WDR54, WDR81, WDR82, WDSUB1, WDTC1, WIPI2, WNK4, WRNIP1, WTIP, WWC2, WWP1, WWP2, XAF1, XIAP, XPC, XPR1, XRCC4, YAP1, YEATS4, YOD1, YRDC, YTHDF2, YTHDF3, YY1AP1, ZBED1, ZBED11, ZBED2, ZBED3, ZBED4, ZBTB34, ZBTB37, ZBTB39, ZBTB4, ZBTB41, ZBTB44, ZBTB7C, ZC3H10, ZCCHC2, ZCCHC24, ZCCHC3, ZDHHC11, ZDHHC16, ZDHHC18, ZDHHC20, ZDHHC23, ZDHHC3, ZDHHC5, ZDHHC9, ZEB2, ZER1, ZFAND6, ZFP36, ZFP36L2, ZFP90, ZFYVE21, ZFYVE28, ZKSCAN1, ZKSCAN2, ZKSCAN5, ZMAT4, ZMIZ1, ZMYM3, ZNF106, ZNF134, ZNF146, ZNF148, ZNF180, ZNF182, ZNF184, ZNF197, ZNF202, ZNF212, ZNF219, ZNF227, ZNF26, ZNF263, ZNF267, ZNF268, ZNF274, ZNF287, ZNF292, ZNF317, ZNF33B, ZNF354A, ZNF37A, ZNF395, ZNF41, ZNF445, ZNF45, ZNF468, ZNF469, ZNF511, ZNF544, ZNF551, ZNF559, ZNF579, ZNF580, ZNF585B, ZNF616, ZNF618, ZNF622, ZNF629, ZNF664, ZNF675, ZNF678, ZNF680, ZNF695, ZNF697, ZNF707, ZNF714, ZNF76, ZNF761, ZNF765, ZNF766, ZNF813, ZNF83, ZNF84, ZNF845, ZNF875, ZNFX1, ZNG1A, ZNHIT6, ZNRF1, ZNRF2, ZNRF3, ZSCAN29, ZSCAN30, ZSCAN31, ZSCAN9, ZSWIM6, ZSWIM8, ZSWIM9, ZW10, ZWINT, ZYG11A

Column: ijbsv18p3621s2.xlsx-ACHN_DEGs_FC_0_p_0_05-gene_name; ijbsv18p3621s2.xlsx-ACHN_DEGs_FC_0_p_0_05-gene_id
Caption: Supplementary data - RNA-seq DEGs and GO analysis  Click here for additional data file
Genes (205): ADAM15, AHSA1, ANTXR1, AP1AR, APH1B, AREG, ARHGAP21, ASB9, ASCC2, ATP11C, BAHD1, BCL7B, BICD2, BRPF1, BTBD3, C6orf47, C9orf78, CASP7, CBY1, CCNG2, CCT5, CD164, CDK16, CFAP221, CHST14, CPEB4, CSE1L, CSK, CTIF, CYP1B1, DCAF12, DCPH1, DENND2A, DHX37, DLG5, DNAJC30, DNMT1, DPCD, DPH3, E2F1, EDC3, EFHC1, EIF3C, EIF3F, EIF5A2, EMC6, EMP2, ENSA, ERLIN1, FAM32A, FOXN2, FOXP4, FZD4, G3BP2, GANAB, GATAD2A, GINS2, GLE1, GNPDA1, GPAA1, GPR180, GSKIP, GTF3A, HABP4, HARS1, HECTD1, HIPK2, HMGA2, HOOK1, HYDIN, ICMT, IDH1, IL21R, IQCE, ISG20L2, KDM2A, KIF9, KIRREL3, KLHDC10, KLHDC3, KLHL28, KLRG1, LATS2, LMBR1L, LMLN, LPCAT1, LPP, LURAP1L, ME1, MESD, MMD, MREG, MRFAP1, MRPS34, MTFR1, MXD1, MXI1, NATD1, NDUFB6, NDUFS2, NHLRC2, NOLC1, NUDC, NUF2, OGFR, OPA1, OSBPL5, OSGIN1, PAK3, PCGF6, PCNX3, PERP, PGM2, PHAX, PITHD1, POLR2C, POLR2D, PPM1F, PPP2R1B, PPT1, PRDX4, PRMT6, PROSER1, PRSS8, PSMC3, RAB36, RAB8B, RABL2B, RABL6, RAD23A, RGS19, RHEB, RNF103, RNF38, RPL26L1, RPUSD1, RRM1, SAMTOR, SART1, SCOC, SEC13, SERTAD2, SETD7, SF3A3, SF3B2, SIKE1, SLC25A25, SNN, SNX29, SPINDOC, SS18L2, STS, STX2, SV2A, TBC1D10B, TCF7L1, TCOF1, TCTN2, TEX2, THOC7, TLK2, TMED5, TMEM38B, TMEM47, TOMM22, TOR3A, TPM4, TRAF3, TSPAN33, TSPYL5, TTC33, TUFT1, UBE3A, UBP1, UBXN11, VOPP1, VPS25, VPS53, WBP11, WBP4, WDR37, WDR82, WDR90, ZBED4, ZCCHC3, ZDBF2, ZDHHC16, ZDHHC18, ZKSCAN2, ZNF263, ZNF267, ZNF317, ZNF354A, ZNF37A, ZNF41, ZNF616, ZNF629, ZNF678, ZNF680, ZNF714, ZNF721, ZNF766, ZNF845, ZSCAN29, ZW10
